Source: Rummagene, which extracts columns of genes from supplementary tables. Genes are given as human symbols even where the study used another organism, and not in the table's order.

Genes (2389): AAAS, AAMP, AAR2, AARS1, AARS2, AARSD1, AASDHPPT, AASS, ABCA6, ABCB6, ABCB7, ABCC1, ABCC4, ABCD3, ABCE1, ABCF1, ABCF2, ABCF3, ABHD11, ABHD12, ABHD14A, ABLIM1, ABRAXAS2, ACACA, ACAD10, ACAD8, ACAD9, ACADM, ACAP2, ACAT1, ACIN1, ACLY, ACOT8, ACOT9, ACSF3, ACSL3, ACTB, ACTG1, ACTL6A, ACTN4, ACTR10, ACTR1A, ACTR2, ACTR3, ADAR, ADCK1, ADD1, ADD2, ADD3, ADGRL1, ADGRL2, ADH5, ADNP, ADRM1, ADSS2, AFG2A, AFG2B, AFG3L2, AFTPH, AGAP3, AGK, AGL, AGPAT4, AGPS, AHCTF1, AHCY, AHNAK, AHSA1, AIFM1, AIMP1, AIMP2, AIP, AK2, AK4, AKAP10, AKAP11, AKAP12, AKAP8, AKAP8L, ALDH18A1, ALDH1B1, ALDH3A2, ALDH5A1, ALDOA, ALG1, ALYREF, AMBRA1, AMD1, AMFR, AMOT, ANAPC1, ANAPC10, ANAPC4, ANAPC5, ANAPC7, ANGEL2, ANK3, ANKFY1, ANKHD1, ANKRD13C, ANKRD17, ANKRD28, ANKRD40, AP1B1, AP1G1, AP1M1, AP2A1, AP2A2, AP2B1, AP2M1, AP2S1, AP3D1, AP3M1, AP3S2, AP4S1, APMAP, APOL2, APP, ARAF, ARCN1, ARF4, ARHGAP1, ARHGAP21, ARHGAP22, ARHGAP39, ARHGAP8, ARHGEF1, ARHGEF10, ARHGEF12, ARHGEF18, ARHGEF2, ARHGEF7, ARID3A, ARID3B, ARL1, ARL10, ARL13B, ARMC6, ARMC8, ARPC1A, ARPC1B, ARPC2, ARPC3, ARPC4, ARPC5, ASB6, ASCC3, ASNS, ASNSD1, ASPH, ASRGL1, ATAD1, ATAD3A, ATAD3B, ATG101, ATG13, ATG2B, ATIC, ATM, ATP1A1, ATP1B3, ATP2A2, ATP2B1, ATP5F1A, ATP5F1B, ATP5F1C, ATP5F1D, ATP5ME, ATP5MG, ATP5PB, ATP5PO, ATP6AP2, ATP6V1A, ATP6V1C1, ATP6V1D, ATP6V1H, ATP7B, ATXN10, ATXN2, ATXN2L, AUP1, AURKB, AZGP1, B4GAT1, B9D1, BABAM1, BABAM2, BAG2, BAG3, BAG4, BAG5, BAG6, BBS1, BBS7, BCAS2, BCAS3, BCCIP, BCKDHA, BCKDK, BCL2L11, BCLAF1, BCR, BCS1L, BDH1, BIRC6, BLTP3A, BLVRA, BMS1, BNIP3, BOLA2, BOP1, BORA, BRAT1, BRCC3, BRIX1, BTAF1, BTF3, BUB3, BYSL, C12orf57, C17orf75, C19orf25, C1QBP, C1orf35, C2CD2L, C2CD5, C6orf120, CACHD1, CACYBP, CAD, CALU, CAMK2D, CAMK2G, CAMKK1, CAMSAP3, CAND1, CAND2, CANX, CAP1, CAPZA1, CAPZA2, CAPZB, CARHSP1, CARS1, CBR4, CBS, CBX3, CCAR1, CCAR2, CCDC22, CCDC47, CCDC6, CCDC8, CCDC85C, CCDC88A, CCDC88C, CCDC97, CCNYL1, CCP110, CCPG1, CCT2, CCT3, CCT4, CCT5, CCT6A, CCT6B, CCT7, CCT8, CD2BP2, CDC16, CDC20, CDC23, CDC27, CDC37, CDC42, CDC42BPB, CDC42EP1, CDC42EP4, CDC45, CDC5L, CDC7, CDC73, CDH2, CDIPT, CDK1, CDK17, CDK4, CDK5, CDK5RAP1, CDKAL1, CDKN2A, CDS2, CENPH, CEP170, CEP43, CEP70, CEP97, CEPT1, CERS1, CETN3, CFAP20, CFAP91, CFL1, CFL2, CGNL1, CHAF1B, CHCHD3, CHCHD4, CHD4, CHD8, CHERP, CHORDC1, CHP1, CHPF, CHPF2, CHTOP, CIAO1, CIAO2B, CIP2A, CISD1, CISD3, CIZ1, CKAP2, CKAP5, CLASP2, CLINT1, CLN6, CLNS1A, CLPB, CLPX, CLTA, CLTC, CLUH, CMAS, CMBL, CNBP, CNIH4, CNKSR3, CNNM2, CNNM3, CNNM4, CNOT1, CNOT10, CNOT11, CNOT2, CNOT3, CNOT7, CNOT9, CNP, COA3, COG1, COG2, COG8, COLGALT1, COMMD10, COMMD2, COMMD3, COMMD4, COMMD9, COPA, COPB1, COPB2, COPE, COPG1, COPG2, COPRS, COPS2, COPS3, COPS4, COPS5, COPS6, COPS7A, COPS7B, COPS8, COPZ1, COQ5, COQ6, COQ8A, COQ8B, CORO1B, CORO1C, CORO7, COX11, COX15, COX16, COX4I1, COX5A, COX5B, COX6C, COXFA4, CPSF1, CPSF2, CPSF3, CPSF7, CPT1A, CPT2, CPVL, CRCT1, CRKL, CRYBG3, CRYZ, CS, CSDE1, CSE1L, CSNK2A2, CSNK2B, CSPP1, CSTA, CSTF2, CSTF3, CTBP2, CTDNEP1, CTH, CTNNA1, CTNNA2, CTNNB1, CTNND1, CTPS1, CTR9, CTSD, CTTN, CUL1, CUL2, CUL4A, CUL4B, CUL5, CUL7, CUTA, CUX1, CYC1, CYCS, CYP51A1, CYTH1, DAAM1, DAP3, DARS1, DARS2, DAZAP1, DBN1, DCAF1, DCAF10, DCAF11, DCAF13, DCAF15, DCAF7, DCAF8, DCAKD, DCD, DCP1A, DCTN1, DCTN2, DCTN3, DCTN4, DCTPP1, DDA1, DDB1, DDHD2, DDI2, DDOST, DDX1, DDX17, DDX18, DDX20, DDX21, DDX23, DDX24, DDX28, DDX41, DDX46, DDX47, DDX5, DDX50, DDX52, DDX54, DDX56, DDX6, DECR1, DEPDC1, DERL1, DGKE, DHCR24, DHCR7, DHFR, DHRS7B, DHX15, DHX16, DHX29, DHX30, DHX33, DHX36, DHX38, DHX40, DHX9, DIABLO, DIAPH1, DIAPH3, DICER1, DIPK1B, DIPK2A, DIS3, DKC1, DLAT, DLD, DLST, DMAC2, DMAP1, DMD, DMXL1, DMXL2, DNAAF10, DNAAF5, DNAJA1, DNAJA2, DNAJA3, DNAJA4, DNAJB1, DNAJB11, DNAJB12, DNAJB2, DNAJB4, DNAJB5, DNAJB6, DNAJC10, DNAJC11, DNAJC13, DNAJC16, DNAJC3, DNAJC7, DNM1L, DOCK7, DPH2, DPM1, DPY30, DPYSL2, DR1, DRG1, DSC1, DSG1, DSG2, DSP, DST, DTWD2, DUT, DVL2, DYNC1H1, DYNC1I2, DYNC1LI1, DYNC1LI2, DYNC2H1, DYNLL1, DYNLL2, DYNLT1, E2F7, EARS2, ECD, ECPAS, ECT2, EDC3, EDC4, EEF1B2, EEF1D, EEF1E1, EEF1G, EEF2, EEPD1, EFHD1, EFNB1, EFNB2, EFR3A, EFTUD2, EI24, EIF2A, EIF2B2, EIF2B3, EIF2B4, EIF2B5, EIF2D, EIF2S1, EIF2S2, EIF3A, EIF3B, EIF3D, EIF3E, EIF3F, EIF3G, EIF3H, EIF3I, EIF3J, EIF3K, EIF3L, EIF3M, EIF4A1, EIF4A3, EIF4B, EIF4E, EIF4E2, EIF4ENIF1, EIF4G1, EIF4G2, EIF4G3, EIF4H, EIF5, EIF5B, EIF6, ELAC2, ELAVL1, ELOB, ELOC, ELOVL1, ELP1, ELP2, ELP3, ELP6, EMC1, EMD, EML3, EML4, ENAH, ENO1, ENTR1, ENY2, EPB41, EPB41L2, EPB41L3, EPRS1, EPS15L1, ERBIN, ERCC2, ERCC6L, ERF, ERGIC1, ERGIC2, ERH, ERLEC1, ERN1, ESS2, ESYT1, ESYT2, ETFA, ETFB, ETV6, EXOC1, EXOC2, EXOC4, EXOC5, EXOC6, EXOC8, EXOSC1, EXOSC10, EXOSC2, EXOSC3, EXOSC4, EXOSC5, EXOSC6, EXOSC7, EXOSC9, EXT2, FABP5, FADS1, FADS2, FAF2, FAM171A2, FAM91A1, FANCD2, FANCI, FAR1, FARP2, FARSA, FASN, FASTKD1, FASTKD2, FASTKD4, FASTKD5, FAU, FBL, FBLL1, FBRS, FBXL3, FBXO21, FBXO22, FBXO3, FBXO31, FBXO7, FDFT1, FDXR, FECH, FHL1, FIBP, FIG4, FIP1L1, FIS1, FKBP10, FKBP4, FKBP8, FLAD1, FLG, FLII, FLNA, FLNB, FLNC, FLOT2, FLYWCH2, FMR1, FOXK1, FOXRED1, FPGS, FRYL, FTSJ1, FUBP3, FUS, FXR1, G3BP1, G3BP2, GABPA, GAK, GANAB, GAPDH, GAPVD1, GAR1, GART, GATAD2A, GATAD2B, GBA1, GBF1, GCDH, GCN1, GDF5, GEMIN2, GEMIN4, GEMIN5, GEMIN6, GEMIN7, GEMIN8, GET3, GET4, GFM1, GFPT1, GGCX, GGT7, GHDC, GID8, GIGYF2, GIPC1, GIT1, GLMP, GLO1, GLRX3, GLRX5, GMEB1, GMPPA, GMPS, GNAI3, GNAS, GNB1, GNB2, GNB4, GNG5, GNL3, GOLGA2, GOLGA3, GOLGA7B, GOT2, GPAT4, GPHN, GPN1, GPN2, GPR50, GPRASP2, GPS1, GRSF1, GRWD1, GSC2, GSE1, GSN, GSR, GTF2F2, GTF2I, GTF3C1, GTF3C2, GTF3C3, GTF3C4, GTF3C5, GTPBP1, GTPBP3, GTPBP4, H1-10, H1-2, H4C1, HACD3, HACL2, HADHA, HADHB, HAT1, HAUS2, HAUS3, HAUS4, HAUS5, HAUS6, HAUS7, HAUS8, HAX1, HBS1L, HCCS, HCFC1, HDAC1, HDAC2, HDAC3, HDHD5, HDLBP, HDX, HEATR1, HEATR5B, HEATR6, HECTD1, HECTD3, HELLS, HELZ, HEMK1, HERC1, HERC4, HGH1, HIGD1A, HIGD2A, HK1, HK2, HLA-B, HLA-C, HLTF, HMG20A, HNRNPA0, HNRNPA2B1, HNRNPA3, HNRNPAB, HNRNPC, HNRNPD, HNRNPF, HNRNPH1, HNRNPH2, HNRNPH3, HNRNPK, HNRNPL, HNRNPM, HNRNPR, HNRNPU, HNRNPUL1, HNRNPUL2, HOMER1, HOOK1, HOOK2, HOOK3, HP1BP3, HPRT1, HPS3, HPS5, HPS6, HSD17B10, HSD17B11, HSD17B12, HSD17B4, HSDL2, HSP90AA1, HSP90AB1, HSP90B1, HSPA14, HSPA1L, HSPA2, HSPA4, HSPA4L, HSPA5, HSPA6, HSPA8, HSPA9, HSPB1, HSPBP1, HSPD1, HSPE1, HSPH1, HTRA2, HTT, HUWE1, HYOU1, IARS1, IARS2, ICMT, IDE, IDH2, IDH3A, IDH3B, IDH3G, IFT22, IFT27, IFT46, IFT56, IFT74, IFT81, IGBP1, IGF2BP1, IGF2BP2, IGF2BP3, IGF2R, IKBKG, ILF2, ILF3, ILK, IMMT, IMPDH2, INF2, INIP, INPP5K, INPPL1, INTS1, INTS11, INTS14, INTS3, INTS4, INTS5, INTS6L, INTS7, INTS9, IPO11, IPO13, IPO4, IPO5, IPO7, IPO8, IPO9, IQCB1, IQGAP1, IQGAP2, IQGAP3, IQSEC1, IRAK1, IRF2BP1, IRS4, ISYNA1, ITGB3BP, ITPRIPL1, IVNS1ABP, JUP, KANSL2, KARS1, KATNB1, KCMF1, KCTD12, KCTD3, KCTD5, KDELR2, KDM1A, KDM1B, KEAP1, KHDRBS1, KHSRP, KIAA1671, KIF11, KIF13B, KIF1A, KIF1B, KIF2C, KIF5B, KIFBP, KIRREL1, KLC1, KLHDC3, KLK7, KLRG2, KPLCE, KPNA1, KPNA2, KPNA3, KPNA4, KPNA6, KPNB1, KPRP, KRI1, KRR1, KSR1, L2HGDH, LAGE3, LAMTOR1, LAMTOR5, LAP3, LARP1, LARP1B, LARP4, LARP4B, LARP7, LARS1, LARS2, LAS1L, LCE3D, LCN1, LCN8, LDHA, LDHB, LETM1, LETMD1, LGALS3BP, LIFR, LIMA1, LIMS1, LIN9, LLGL1, LMBRD2, LMNB1, LMO7, LONP1, LONP2, LPCAT1, LPCAT4, LRATD2, LRBA, LRCH1, LRCH2, LRCH3, LRPPRC, LRRC1, LRRC40, LRRC47, LRRC59, LRRFIP1, LSM1, LSM11, LSM12, LSM14A, LSM14B, LSM2, LSM3, LSM4, LTBP1, LTN1, LUC7L2, LUC7L3, LYAR, LYPLAL1, LYZ, MACO1, MAD2L1, MAEA, MAGED1, MAGED2, MAGED4, MAN1A2, MAN1B1, MAP1B, MAP1S, MAP3K7, MAP7, MAP7D1, MAP7D2, MAP7D3, MAPK6, MAPKAP1, MAPKAPK5, MAPRE1, MAPRE2, MARCKS, MARCKSL1, MATR3, MAZ, MBD3, MBIP, MCCC1, MCCC2, MCL1, MCM2, MCM3, MCM3AP, MCM4, MCM5, MCM6, MCM7, MCMBP, MDH2, MDN1, MED1, MED12L, MED23, MED24, MED4, MED6, METAP1, METTL13, MFAP1, MFF, MFN1, MFN2, MGA, MGARP, MGAT2, MGRN1, MGST1, MICOS13, MICU1, MICU2, MIF, MIS18A, MISO1, MKRN2, MLF1, MLF2, MLLT11, MLST8, MMP15, MMS19, MMUT, MNAT1, MOB2, MOB4, MOGS, MON2, MOV10, MOXD1, MPDU1, MPI, MPP2, MPRIP, MRE11, MRM3, MRPL10, MRPL12, MRPL13, MRPL14, MRPL17, MRPL21, MRPL23, MRPL24, MRPL37, MRPL38, MRPL39, MRPL4, MRPL40, MRPL41, MRPL43, MRPL44, MRPL45, MRPL47, MRPL48, MRPL50, MRPL53, MRPS11, MRPS14, MRPS16, MRPS17, MRPS2, MRPS22, MRPS23, MRPS24, MRPS25, MRPS26, MRPS27, MRPS28, MRPS30, MRPS31, MRPS34, MRPS35, MRPS7, MRPS9, MSH2, MSH6, MSI1, MSI2, MT-CO2, MTA1, MTA2, MTA3, MTCH2, MTFR1, MTFR1L, MTFR2, MTG2, MTHFD1, MTHFD1L, MTMR1, MTO1, MTOR, MTR, MTREX, MUL1, MYBBP1A, MYCBP, MYCBP2, MYH10, MYH14, MYH9, MYL6, MYL6B, MYO18A, MYO1B, MYO1C, MYO1D, MYO1E, MYO5A, MYO5C, MYO6, MYO9B, NAA38, NACA, NAMPT, NAP1L1, NAP1L4, NARS2, NASP, NAT1, NAT10, NAV1, NCAPD2, NCAPD3, NCAPG, NCAPG2, NCAPH, NCDN, NCKAP1, NCLN, NCOR1, NDC80, NDUFA10, NDUFA12, NDUFA13, NDUFA5, NDUFA8, NDUFA9, NDUFAF3, NDUFAF4, NDUFB10, NDUFB4, NDUFB5, NDUFS1, NDUFS2, NDUFS3, NDUFS7, NDUFS8, NEB, NEDD8, NEFM, NEK9, NELFB, NELFE, NET1, NEXN, NF1, NFKB1, NFRKB, NFS1, NHSL3, NIF3L1, NIFK, NIPSNAP1, NIPSNAP2, NISCH, NLRX1, NMD3, NME1, NME2, NME3, NME7, NMU, NOB1, NOC3L, NOC4L, NOL11, NOL6, NOL9, NOM1, NONO, NOP14, NOP16, NOP2, NOP56, NOP58, NPEPPS, NPLOC4, NPM1, NPM3, NPRL3, NR3C1, NRBP1, NSL1, NSMCE3, NSMCE4A, NSUN2, NSUN6, NT5DC2, NTMT1, NTPCR, NUCLEOLIN, NUDC, NUDCD1, NUDCD3, NUDT21, NUF2, NUFIP2, NUMA1, NUP107, NUP133, NUP155, NUP160, NUP188, NUP205, NUP210, NUP214, NUP37, NUP43, NUP54, NUP62, NUP85, NUP88, NUP93, NXN, OAT, OBI1, OBSL1, OCLN, ODR4, OGA, OGDH, OGT, OMA1, OPA1, ORC5, OS9, OSBPL11, OSBPL8, OSBPL9, OSTC, OTUD4, OXA1L, P3H3, P4HA1, P4HB, PAAF1, PABPC1, PABPC4, PABPN1, PACS1, PAF1, PAFAH1B2, PAICS, PALD1, PALS1, PAN3, PANK4, PARD3, PARP1, PARS2, PARVB, PASK, PATL1, PBDC1, PC, PCBP1, PCBP2, PCCB, PCID2, PCMT1, PCNA, PCNP, PDAP1, PDCD11, PDCD2, PDCD2L, PDCD4, PDCD5, PDCD6, PDCL, PDCL3, PDE6D, PDF, PDGFA, PDHB, PDIA3, PDIA6, PDK3, PDLIM1, PDLIM5, PDLIM7, PDPR, PDRG1, PDXDC1, PDXK, PDZD11, PDZD8, PELO, PELP1, PES1, PEX1, PEX14, PFAS, PFDN1, PFDN2, PFDN4, PFDN5, PFDN6, PFKFB3, PFKL, PFKM, PFKP, PFN2, PGAM5, PGAP4, PGRMC1, PHAF1, PHB1, PHB2, PHF5A, PHF6, PHGDH, PHKA1, PHKA2, PHKB, PHKG2, PHLDA2, PHLDB3, PI4KA, PICALM, PIGK, PIGS, PIGU, PIH1D1, PIK3C3, PIK3CA, PIK3R1, PIK3R2, PIK3R3, PIK3R4, PIN1, PIP4K2B, PIP4K2C, PISD, PITRM1, PJA2, PKM, PKN2, PKP1, PKP2, PLAAT3, PLD2, PLD3, PLEC, PLEKHG3, PLEKHH3, PLG, PLK1, PLOD1, PLOD2, PLOD3, PMF1, PML, PMPCA, PMPCB, PMVK, PNKD, PNMA2, PNN, PNPLA6, PNPO, PNPT1, POLA2, POLD1, POLDIP2, POLE, POLE2, POLE3, POLG, POLR1A, POLR1B, POLR1C, POLR2A, POLR2B, POLR2C, POLR2D, POLR2E, POLR2G, POLR2H, POLR2I, POLR2J, POLR2L, POLR3A, POLR3D, POLRMT, POMK, POMP, POR, PPAN, PPAT, PPHLN1, PPIA, PPID, PPIH, PPIL1, PPIL3, PPIL4, PPIP5K1, PPIP5K2, PPM1B, PPM1G, PPOX, PPP1CA, PPP1CB, PPP1CC, PPP1R10, PPP1R12A, PPP1R13L, PPP2R1A, PPP2R1B, PPP2R2A, PPP2R5D, PPP4C, PPP5C, PPP6C, PPP6R1, PPP6R2, PPP6R3, PRAME, PRDX1, PRDX2, PRDX3, PRDX4, PRDX6, PREB, PRIM1, PRIM2, PRKAA1, PRKAB1, PRKACA, PRKACB, PRKACG, PRKAG1, PRKAR1A, PRKAR2A, PRKD2, PRKDC, PRMT1, PRMT5, PRORP, PROSER2, PRP4K, PRPF19, PRPF31, PRPF39, PRPF4, PRPF40A, PRPF6, PRPF8, PRR5, PRRC2A, PRRC2B, PRRC2C, PRUNE1, PSAT1, PSMA1, PSMA2, PSMA3, PSMA4, PSMA5, PSMA6, PSMA7, PSMB1, PSMB2, PSMB3, PSMB4, PSMB5, PSMB6, PSMB7, PSMC1, PSMC2, PSMC3, PSMC4, PSMC5, PSMC6, PSMD1, PSMD10, PSMD11, PSMD12, PSMD13, PSMD14, PSMD2, PSMD3, PSMD4, PSMD6, PSMD7, PSMD8, PSMD9, PSME3, PSMG1, PSPC1, PTBP1, PTBP3, PTCD1, PTCD3, PTGES2, PTGES3, PTPMT1, PTPN13, PUF60, PUM1, PURA, PWP2, PYCR1, PYCR2, PYCR3, PYGL, PYM1, QKI, QPCT, QPCTL, QRICH1, QSOX2, R3HDM4, RAB34, RAB39A, RAB3GAP1, RAB3GAP2, RAC1, RACK1, RAD21, RAD23A, RAD23B, RAD50, RAD51AP1, RAD51C, RADX, RAE1, RAET1E, RAF1, RAI14, RALA, RALGAPB, RALY, RAN, RANBP1, RANBP10, RANBP2, RANBP9, RANGAP1, RAP2C, RARS1, RARS2, RAVER1, RB1, RB1CC1, RBBP4, RBBP5, RBBP7, RBL1, RBM10, RBM14, RBM15, RBM17, RBM22, RBM25, RBM26, RBM28, RBM3, RBM39, RBM45, RBM8A, RBMS1, RBMX, RBMXL1, RBPMS, RBPMS2, RBX1, RCC1, RCC2, RCCD1, RCE1, RCL1, RCN1, RCN2, RCOR1, RCOR2, RCOR3, RDH13, RDH14, RECQL, RELA, RELCH, RELL1, RFC1, RFC2, RFC3, RFC4, RFC5, RFWD3, RHBDD2, RHBDF2, RHEB, RHOBTB3, RHOT1, RHOT2, RIC8B, RICTOR, RIF1, RING1, RIOK1, RIPK1, RIPK4, RLIM, RNASEH2A, RNF115, RNF126, RNF138, RNF185, RNF2, RNF214, RNF31, RNF40, RNF5, ROCK1, RP2, RPA1, RPA2, RPA3, RPAP1, RPAP2, RPAP3, RPL10, RPL10A, RPL11, RPL12, RPL13, RPL13A, RPL14, RPL15, RPL17, RPL18, RPL18A, RPL19, RPL21, RPL22, RPL23, RPL23A, RPL24, RPL26, RPL27, RPL27A, RPL28, RPL29, RPL3, RPL30, RPL31, RPL32, RPL34, RPL35, RPL35A, RPL36, RPL38, RPL4, RPL5, RPL6, RPL7, RPL7A, RPL8, RPL9, RPLP1, RPLP2, RPN1, RPN2, RPRD1A, RPRD1B, RPS10, RPS11, RPS12, RPS13, RPS14, RPS15, RPS15A, RPS16, RPS17, RPS18, RPS19, RPS2, RPS20, RPS21, RPS23, RPS24, RPS25, RPS27, RPS27L, RPS28, RPS29, RPS3, RPS3A, RPS4X, RPS5, RPS6, RPS7, RPS8, RPS9, RPSA, RRBP1, RRM1, RRM2, RRP12, RRP15, RRP1B, RSAD1, RSL1D1, RSU1, RTCB, RTKN, RTN4, RTRAF, RUFY1, RUFY3, RUSF1, RUVBL1, RUVBL2, S100A8, S100A9, SACK1D, SACK1H, SACM1L, SAE1, SALL2, SAMD4B, SAMHD1, SAP18, SAP30, SAR1A, SAR1B, SARS2, SART1, SAV1, SCAPER, SCARF2, SCD, SCD5, SCFD1, SCNN1D, SCO1, SCO2, SCOC, SCRIB, SDF2, SDF2L1, SDF4, SDHA, SDHB, SEC11A, SEC13, SEC16A, SEC22B, SEC23A, SEC23B, SEC23IP, SEC24A, SEC61A1, SEC61B, SEL1L, SELENON, SELENOO, SENP1, SERAC1, SERBP1, SERPINH1, SETD1A, SETD3, SF1, SF3A1, SF3A3, SF3B1, SF3B2, SF3B3, SF3B4, SF3B5, SF3B6, SFSWAP, SFXN1, SFXN2, SFXN4, SGF29, SGPL1, SGTA, SHMT1, SHOC2, SHROOM3, SIGMAR1, SIK2, SIN3A, SIRT1, SKA1, SKA2, SKAP2, SKIC2, SKIC3, SKIC8, SKP1, SLAIN1, SLAIN2, SLC16A1, SLC1A3, SLC1A5, SLC25A1, SLC25A10, SLC25A11, SLC25A12, SLC25A13, SLC25A16, SLC25A17, SLC25A19, SLC25A20, SLC25A22, SLC25A29, SLC25A3, SLC25A30, SLC25A4, SLC25A40, SLC25A42, SLC25A46, SLC25A5, SLC25A6, SLC27A2, SLC27A4, SLC30A9, SLC31A1, SLC35E1, SLC38A1, SLC39A10, SLC39A11, SLC39A14, SLC39A6, SLC3A2, SLC4A1AP, SLC5A3, SLC5A6, SLC7A1, SLC7A11, SLC7A5, SLIRP, SLITRK5, SLTM, SMARCA1, SMARCA4, SMARCAD1, SMARCC1, SMARCD2, SMARCE1, SMC1A, SMC2, SMC3, SMC4, SMG5, SMG7, SMG8, SMG9, SMN1, SMPD4, SMPDL3B, SMTN, SMU1, SNAP29, SNAP47, SND1, SNRNP200, SNRNP40, SNRNP70, SNRPA1, SNRPB2, SNRPD1, SNRPD2, SNRPD3, SNRPE, SNRPF, SNTB2, SNU13, SNW1, SNX17, SNX2, SNX3, SNX5, SNX6, SON, SORT1, SP1, SPAG9, SPART, SPATA20, SPC24, SPCS2, SPECC1, SPG7, SPIN1, SPIN4, SPINDOC, SPNS1, SPTAN1, SPTBN1, SPTLC1, SPTLC2, SQOR, SQSTM1, SRCAP, SREBF2, SRM, SRP14, SRP54, SRP68, SRP72, SRP9, SRPK2, SRPRA, SRPRB, SRR, SRRM1, SRRM2, SRRT, SRSF1, SRSF11, SRSF2, SRSF3, SRSF5, SRSF6, SRSF7, SRSF9, SSB, SSBP1, SSR1, SSR3, SSR4, SSRP1, STAT1, STAT3, STAU1, STAU2, STIP1, STK11IP, STK3, STK38, STK38L, STK4, STOML2, STRAP, STRN, STRN3, STRN4, STT3A, STUB1, STX17, STX18, STX8, STYXL1, SUCLA2, SUCLG1, SUGCT, SUGP2, SUGT1, SUMO1, SUN2, SUPT16H, SURF1, SURF4, SV2A, SVIL, SYBU, SYMPK, SYNCRIP, SYNGR3, SYNRG, TAB1, TAB2, TAB3, TACC3, TAF15, TAF4, TAF7, TANGO6, TAP2, TARBP2, TARDBP, TARS1, TARS2, TBC1D15, TBC1D4, TBC1D9B, TBCE, TBK1, TBL1XR1, TBL2, TBL3, TCAF1, TCEAL1, TCEAL9, TCERG1, TCF25, TCOF1, TCP1, TCP11L1, TDRKH, TECR, TECTA, TELO2, TENM3, TERF2IP, TET2, TEX10, TFB2M, TFDP1, TFIP11, TFRC, THEM6, THNSL1, THOC2, THOC3, THRAP3, TIMM13, TIMM21, TIMM23, TIMM29, TIMM44, TIMM50, TIMMDC1, TIPRL, TJP1, TJP2, TKFC, TKT, TLE3, TLK2, TLN1, TM9SF1, TMEM11, TMEM126A, TMEM132A, TMEM161A, TMEM165, TMEM177, TMEM201, TMEM263, TMEM33, TMEM41B, TMEM65, TMOD3, TMPO, TMX3, TNPO1, TNRC6B, TOMM20, TOMM22, TOMM40, TOMM70, TOP1, TOR1AIP1, TP53, TP53BP2, TP53RK, TPM3, TPP1, TPP2, TPR, TPRKB, TRA2A, TRA2B, TRABD, TRAF2, TRAF6, TRAFD1, TRAM1, TRAP1, TRAPPC1, TRAPPC4, TRIM21, TRIM25, TRIM27, TRIM28, TRIM32, TRIM33, TRIM4, TRIM5, TRIP12, TRIP13, TRIP4, TRIP6, TRMT1, TRMT10C, TRMT11, TRMT112, TRMT1L, TRMT61B, TRNAU1AP, TRRAP, TSC2, TSC22D2, TSEN34, TSPYL1, TSSC4, TTC1, TTC27, TTC4, TTI1, TTI2, TTK, TTN, TUBA1A, TUBA1B, TUBA1C, TUBAL3, TUBB, TUBB2A, TUBB2B, TUBB3, TUBB4A, TUBB4B, TUBB6, TUBB8, TUBGCP2, TUBGCP3, TUBGCP4, TUBGCP6, TUFM, TUSC2, TWF1, TXLNA, TXN, TXNDC17, TXNDC5, TXNRD1, TYK2, U2AF1, U2AF2, U2SURP, UBA1, UBA5, UBAC2, UBAP2, UBAP2L, UBE2G2, UBE2I, UBE2M, UBE2O, UBE3C, UBE4A, UBIAD1, UBL4A, UBQLN1, UBQLN2, UBR2, UBR4, UBR5, UBXN1, UCHL5, UCK2, UCKL1, UFD1, UFM1, UGGT1, UGGT2, UGT8, UMPS, UNC119, UNC45A, UPF1, UQCRC2, UQCRQ, URI1, USP1, USP10, USP11, USP15, USP19, USP22, USP28, USP30, USP33, USP39, USP5, USP7, USP9X, UTP15, UTP18, UTP4, UTRN, UTS2, UXT, VAC14, VAPA, VAPB, VARS1, VASP, VAT1, VBP1, VCP, VCPIP1, VDAC1, VDAC2, VIM, VKORC1, VMP1, VPS11, VPS13C, VPS16, VPS18, VPS25, VPS33A, VPS35, VPS39, VPS4A, VPS50, VPS51, VPS53, VWA8, WARS1, WASHC5, WDCP, WDR1, WDR11, WDR18, WDR26, WDR3, WDR33, WDR36, WDR41, WDR48, WDR5, WDR54, WDR59, WDR6, WDR62, WDR7, WDR75, WDR77, WDR82, WDTC1, WIZ, WNK1, WRNIP1, WTAP, XPNPEP3, XPO1, XPO5, XPOT, XRCC3, XRCC5, XRCC6, XRN1, XRN2, YARS1, YBEY, YBX1, YBX3, YEATS2, YEATS4, YIPF5, YJU2, YKT6, YME1L1, YTHDF2, YWHAB, YWHAE, YWHAG, YWHAH, YWHAQ, YWHAZ, ZBTB24, ZC3H11A, ZC3H14, ZC3H15, ZC3H18, ZC3HAV1, ZC3HAV1L, ZCCHC12, ZCCHC3, ZFPL1, ZFR, ZKSCAN1, ZMPSTE24, ZMYM2, ZMYM3, ZMYM4, ZNF143, ZNF148, ZNF24, ZNF277, ZNF281, ZNF3, ZNF318, ZNF326, ZNF414, ZNF598, ZNF629, ZNF837, ZNHIT2, ZNHIT6, ZNRD2, ZRANB2, ZW10, ZWINT, ZYG11B, ZYX
Column: 41467_2024_49882_MOESM6_ESM.xlsx-FLAG-IP-Gene_names

Genes (1324): AAK1, AAR2, AASDHPPT, ABCE1, ABCF1, ABCF2, ABR, ABRAXAS2, ACACA, ACACB, ACIN1, ACTB, ACTG1, ACTL6A, ACTN1, ACTN4, ACTR2, ACTR3, ADD1, ADD2, ADNP, ADRM1, ADSL, AFDN, AFF1, AFTPH, AGFG1, AGO1, AGO2, AGRN, AHNAK, AIFM1, AIMP1, AIMP2, AKAP11, AKAP8, AKAP8L, AKAP9, AKNA, ALDH16A1, ALDOA, ALMS1, ANAPC1, ANAPC7, ANKHD1, ANKRD17, ANKRD27, ANKRD28, ANKRD44, ANP32B, AP2A1, AP2B1, AP3B1, AP3D1, AP3M1, AP3S1, AP4B1, APBB1, APEX1, APOBEC3G, APOBR, AQR, ARAF, ARAP1, ARCN1, ARFGAP1, ARFGAP2, ARGLU1, ARHGAP17, ARHGAP30, ARHGAP35, ARHGAP4, ARHGAP45, ARHGEF18, ARHGEF2, ARHGEF6, ARHGEF7, ARID1A, ARID3A, ARL6IP4, ARPC1B, ARPC2, ARPC3, ARPC4, ARPC5, ASCC1, ASCC2, ASCC3, ASF1B, ASH2L, ASNSD1, ATAD3A, ATAD3B, ATG2A, ATP5F1A, ATP5F1B, ATXN2, ATXN2L, AVEN, BABAM1, BABAM2, BAG2, BAHCC1, BANF1, BCAP31, BCLAF1, BCOR, BIN2, BIRC6, BLMH, BOD1L1, BORA, BRCA1, BRCA2, BRCC3, BRI3BP, BTF3, BUB1, BUB1B, BUB3, C1QBP, CACYBP, CAD, CALCOCO2, CALML5, CALR, CALU, CAND1, CANX, CAP1, CAPRIN1, CAPZA1, CAPZA2, CAPZB, CASC3, CASP14, CAT, CBFB, CBX3, CC2D1A, CCAR2, CCDC102A, CCDC61, CCDC88B, CCDC97, CCNT1, CCP110, CCT2, CCT3, CCT4, CCT5, CCT6A, CCT7, CCT8, CD2AP, CDC20, CDC23, CDC37, CDC5L, CDCA5, CDK13, CDK19, CDK5RAP2, CDKN2AIP, CDSN, CDT1, CEP131, CEP170, CEP20, CEP350, CEP43, CEP55, CEP72, CEP85, CEP95, CEP97, CHAMP1, CHCHD3, CHD4, CHERP, CHMP4B, CHMP7, CHORDC1, CIC, CIZ1, CKAP5, CLEC11A, CLINT1, CLNS1A, CLTA, CLTC, CMTR1, CNBP, CNN2, CNOT1, CNOT10, CNOT11, CNOT12, CNOT2, CNOT3, CNOT7, CNOT9, CNST, COG3, COG4, COG7, COLEC12, COLGALT1, COPA, COPB1, COPB2, COPS2, COPS3, COPS4, COPS6, COPZ1, CORO1A, CORO1C, CORO7, COX6C, COXFA4, CPSF1, CPSF3, CPSF6, CPSF7, CPT1A, CRCT1, CRIP1, CRIPT, CRTC2, CRTC3, CRYBG3, CSDE1, CSNK1A1, CSNK2B, CSPP1, CSRP1, CSTF2, CSTF2T, CTSD, CTU2, CUL4A, CUL4B, CWC27, CYLD, DAP3, DARS1, DBN1, DBNL, DBT, DCAF1, DCAF15, DCAF7, DCD, DCP1A, DCP1B, DCTN1, DCTN2, DDA1, DDB1, DDB2, DDOST, DDX1, DDX17, DDX20, DDX21, DDX23, DDX24, DDX3X, DDX41, DDX42, DDX46, DDX5, DDX6, DECR1, DEK, DENND3, DENND4A, DGKZ, DHCR24, DHX15, DHX29, DHX30, DHX35, DHX38, DHX9, DIAPH1, DIAPH3, DIDO1, DIRAS2, DLST, DNAAF10, DNAJA1, DNAJA2, DNAJA3, DNAJB6, DNAJC13, DNAJC7, DNM1L, DNMT1, DNTTIP1, DOCK10, DOCK2, DOCK8, DPF2, DPM1, DPY30, DPYSL2, DRG1, DSC1, DSC3, DSG1, DSP, DVL2, DVL3, DYNC1H1, DYNC1I2, DYNC1LI1, DYNLL1, DYNLL2, ECH1, ECM1, EDC3, EDC4, EEF1B2, EEF1D, EEF1E1, EEF1G, EEF2, EFHD2, EFTUD2, EHD1, EHMT1, EIF2A, EIF2S1, EIF2S2, EIF3A, EIF3B, EIF3D, EIF3E, EIF3F, EIF3G, EIF3H, EIF3I, EIF3J, EIF3K, EIF3L, EIF3M, EIF4A3, EIF4B, EIF4E, EIF4E2, EIF4ENIF1, EIF4G1, EIF4G2, EIF4G3, EIF5, EIF5B, ELAVL1, ELF1, ELOB, ELOC, ELP1, ELP2, ELP3, ELP4, ELP5, ELP6, EMD, EMILIN2, ENO1, ENY2, EP300, EP400, EPB41L3, EPRS1, EPS15L1, ERCC5, ERH, ESYT1, ESYT2, ETV3, ETV6, EXOSC10, EXOSC2, EXOSC3, EXOSC4, EXOSC6, EXOSC9, EZR, FABP5, FAM120A, FAM193A, FARSA, FASN, FAU, FBRS, FBRSL1, FBXO45, FCHSD2, FHOD1, FIP1L1, FKBP15, FKBP4, FLG, FLII, FLNA, FLNB, FMNL1, FMR1, FNBP1, FOCAD, FOXP1, FRG1, FRY, FRYL, FSIP2, FUBP3, FUS, FXR1, FXR2, G3BP1, G3BP2, G6PD, GAK, GAPDH, GAPDHS, GAPVD1, GART, GATAD2A, GATAD2B, GCN1, GEMIN4, GEMIN5, GEMIN6, GIGYF1, GIGYF2, GIT1, GIT2, GMIP, GNAI2, GOLGA3, GPATCH1, GPATCH8, GPS1, GPS2, GPX1, GRAMD4, GRK2, GRWD1, GSDMA, GSE1, GSPT1, GTF2F1, GTF2F2, GTF2I, H1-10, H1-2, H1-5, H4C1, HACD3, HADHA, HADHB, HAUS1, HAUS4, HAUS5, HAUS6, HAUS7, HCFC1, HCK, HCLS1, HDAC1, HDAC2, HDAC3, HDAC5, HDLBP, HEATR5B, HELLS, HELZ, HEXIM1, HGH1, HHEX, HIPK3, HJURP, HLCS, HMG20A, HMG20B, HMGA1, HMGB1, HMGB2, HMGN1, HMGN2, HMMR, HNRNPA2B1, HNRNPA3, HNRNPC, HNRNPD, HNRNPF, HNRNPH1, HNRNPK, HNRNPL, HNRNPM, HNRNPR, HNRNPU, HNRNPUL1, HOMER3, HOOK3, HPGD, HPS5, HPS6, HSD17B12, HSP90AA1, HSP90AB1, HSP90B1, HSPA5, HSPA6, HSPA8, HSPA9, HSPB1, HSPD1, HSPE1, HSPH1, HTATSF1, HUWE1, IARS1, IARS2, IDH2, IFI16, IGBP1, IGF2BP1, IGF2BP2, IGF2BP3, IKZF1, ILF2, ILF3, ILKAP, IMMT, IMPDH2, INPP5D, INTS13, IPO7, IRAK3, IRAK4, IRF2BP2, IRS4, IST1, ISY1, ITGAL, JMJD1C, JUP, KARS1, KDM1A, KDM3A, KDM3B, KEAP1, KHSRP, KIAA0753, KIAA0930, KIF11, KIF23, KIF4A, KIF5B, KLC1, KMT2A, KMT2C, KNL1, KPLCE, KPNA2, KPNA3, KPNB1, KPRP, LARP1, LARP4, LARP4B, LARP7, LARS1, LASP1, LBR, LCP1, LDB1, LIMA1, LIMD2, LIN54, LIN9, LMNA, LMNB1, LMO7, LPXN, LRCH4, LRPPRC, LRRC59, LRRFIP1, LSM1, LSM12, LSM14A, LSM3, LSM4, LSP1, LUC7L2, LUC7L3, LUZP1, LYN, LYPLA2, LYST, LYZ, MACF1, MACROH2A1, MADD, MAP3K7, MAP4, MAPKAP1, MAPRE1, MARF1, MATR3, MBD3, MBNL1, MCCC1, MCCC2, MCM4, MCM5, MCM7, MCMBP, MCRIP2, MDC1, MED1, MED11, MED12, MED13, MED13L, MED14, MED15, MED16, MED17, MED19, MED21, MED22, MED23, MED24, MED27, MED29, MED31, MED4, MED7, MED8, MEF2D, MFAP1, MGA, MIB1, MIDEAS, MINK1, MKI67, MLH1, MOB3A, MPG, MRE11, MRPL34, MRPS15, MRPS17, MRPS18B, MRPS2, MRPS22, MRPS23, MRPS28, MRPS31, MRPS5, MRPS7, MRPS9, MSN, MT-CO2, MT1E, MT1F, MT1X, MTA1, MTA2, MTDH, MTF1, MTR, MUCL1, MVP, MYBL2, MYCBP, MYCBP2, MYH9, MYL6, MYO18A, MYO1F, MYO1G, MYOM1, MZT1, N4BP2, NACA, NAP1L1, NAP1L4, NARS2, NBAS, NBN, NCAPD2, NCAPG, NCF4, NCKAP5L, NCOA4, NCOR1, NCOR2, NDUFA9, NEK9, NELFA, NELFB, NELFCD, NELFE, NFKB1, NHERF1, NIPSNAP2, NMT1, NOB1, NOLC1, NONO, NOP58, NOSIP, NPM1, NPM3, NR3C1, NRIP1, NSF, NT5DC2, NUCLEOLIN, NUDC, NUDT21, NUDT5, NUFIP2, NUMA1, NUP107, NUP133, NUP153, NUP160, NUP188, NUP210, NUP214, NUP37, NUP50, NUP62, NUP88, NUP93, NUP98, OBI1, OFD1, OGT, OSTC, OTUD4, P4HB, PABPC4, PAICS, PAK2, PALM2AKAP2, PAN3, PARK7, PARP1, PARP4, PATL1, PC, PCBP1, PCCA, PCCB, PCM1, PCNP, PCNT, PDCL, PDCL3, PDE4DIP, PDIA3, PDLIM1, PDLIM7, PDRG1, PDS5A, PDS5B, PEAK3, PEX14, PFDN2, PFDN5, PFDN6, PGAM5, PHB2, PHF5A, PHGDH, PIBF1, PIH1D1, PIK3AP1, PIK3CD, PIK3R4, PIKFYVE, PITX1, PKM, PKN1, PKP1, PLCB2, PLEC, PLIN3, PLOD1, PLOD3, PMS1, POF1B, POGK, POLD1, POLD3, POLR1A, POLR1C, POLR1G, POLR2A, POLR2B, POLR2C, POLR2E, POLR2H, POLR2M, POLR3A, POLR3B, POLR3C, POLR3E, POP1, POP4, PPIB, PPIE, PPIL1, PPM1G, PPP1R12A, PPP1R9B, PPP2R1A, PPP2R3C, PPP6C, PPP6R1, PRAG1, PRCC, PRDX1, PRDX2, PREX1, PRKAA1, PRKACA, PRKAR1A, PRKDC, PRMT1, PRMT2IP, PRMT5, PROSER3, PRPF19, PRPF3, PRPF31, PRPF4, PRPF40A, PRPF6, PRPF8, PRRC2A, PRRC2B, PRRC2C, PSD4, PSMA1, PSMA2, PSMA5, PSMA6, PSMA7, PSMB1, PSMB10, PSMB3, PSMB6, PSMB7, PSMC1, PSMC2, PSMC3, PSMC4, PSMC5, PSMC6, PSMD1, PSMD11, PSMD12, PSMD13, PSMD14, PSMD2, PSMD3, PSMD4, PSMD7, PSMD8, PSME1, PSME3, PSME3IP1, PSPC1, PTBP1, PTBP3, PTCD3, PTGES3, PTK2B, PTMA, PTPN23, PTPN6, PUF60, PUM1, PUM2, PURA, PYM1, QKI, R3HDM1, RAB11FIP1, RAB18, RAB3GAP2, RABL6, RACK1, RAD21, RAD50, RAE1, RALY, RANBP2, RANGAP1, RARS1, RASAL3, RAVER1, RBBP4, RBBP5, RBBP7, RBM14, RBM22, RBM25, RBM39, RBX1, RCC2, RCN2, RCOR1, RCOR3, RCSD1, RFC1, RFC3, RFC4, RFLNB, RICTOR, RING1, RNPS1, RPA1, RPA3, RPAP1, RPAP2, RPAP3, RPL10, RPL10A, RPL11, RPL12, RPL13, RPL14, RPL15, RPL17, RPL18, RPL18A, RPL19, RPL21, RPL22, RPL23, RPL23A, RPL24, RPL27, RPL27A, RPL28, RPL29, RPL3, RPL30, RPL31, RPL32, RPL34, RPL35, RPL35A, RPL36, RPL36A, RPL36AL, RPL37A, RPL38, RPL4, RPL5, RPL6, RPL7, RPL7A, RPL7L1, RPL8, RPL9, RPLP1, RPLP2, RPN1, RPN2, RPP30, RPS10, RPS11, RPS12, RPS13, RPS14, RPS15, RPS15A, RPS16, RPS17, RPS18, RPS19, RPS2, RPS20, RPS21, RPS23, RPS24, RPS25, RPS27, RPS27A, RPS27L, RPS28, RPS29, RPS3, RPS3A, RPS4X, RPS4Y1, RPS5, RPS6, RPS7, RPS8, RPS9, RPSA, RRBP1, RRM2, RSRC2, RTCB, RTF1, RTRAF, RUFY1, RUNX1, RUNX3, RUVBL1, RUVBL2, S100A9, SACK1H, SAMHD1, SAMM50, SART1, SART3, SATB1, SBNO1, SBSN, SCNN1D, SCRIB, SCYL1, SDC2, SEC13, SEC16A, SEC22B, SEC23B, SEC23IP, SEC24B, SEC61A1, SEC61B, SEH1L, SERBP1, SERPINB12, SF1, SF3A1, SF3A2, SF3A3, SF3B1, SF3B2, SF3B3, SF3B4, SF3B5, SF3B6, SFPQ, SH3KBP1, SHKBP1, SIK3, SIN3A, SIPA1, SKA3, SKP1, SLAIN2, SLC25A1, SLC25A10, SLC25A11, SLC25A19, SLC25A3, SLC25A5, SLC35E1, SLC39A7, SLC3A2, SLC7A5, SMAP2, SMARCA4, SMARCC1, SMARCD2, SMARCE1, SMC1A, SMC2, SMC3, SMC4, SMG7, SMG9, SMN1, SNAP29, SND1, SNRNP200, SNRNP27, SNRNP40, SNRNP70, SNRPB2, SNRPD1, SNRPD2, SNRPD3, SNRPE, SNRPF, SNW1, SNX1, SNX2, SNX5, SON, SPAG9, SPART, SPATA2, SPATA2L, SPDL1, SPECC1, SPICE1, SPRYD3, SQOR, SQSTM1, SREK1, SRGN, SRP14, SRP19, SRP54, SRP68, SRP72, SRP9, SRPRA, SRPRB, SRRM1, SRRM2, SRSF11, SRSF2, SRSF3, SSB, SSBP1, SSR4, STAG2, STAT1, STAT3, STAU1, STAU2, STEEP1, STIM1, STIP1, STK10, STMN1, STMN2, STRAP, STRN4, STT3A, STX10, SUB1, SUGP2, SUGT1, SUMO1, SUN2, SUPT16H, SURF4, SYMPK, SYNCRIP, SYNRG, TAB1, TAB2, TAF2, TAF5, TAF6, TAF7, TAF9, TAGLN2, TANK, TARDBP, TAX1BP1, TBC1D5, TBL1XR1, TBL2, TCERG1, TCF12, TCF3, TCOF1, TCP1, TDP2, TDRD3, TECR, TET2, TFAM, TFRC, TGM1, TGM3, TIMM23, TIMM50, TKT, TLE3, TLN1, TMEM33, TMF1, TMPO, TMSB4X, TNK1, TNRC6A, TNRC6B, TNS3, TOP1, TOP3B, TOPBP1, TPR, TRA2B, TRAFD1, TRAPPC5, TRIM11, TRIM22, TRIM24, TRIM25, TRIM28, TRIM33, TRIP12, TRIP4, TRIP6, TRMT1, TRRAP, TSG101, TSPO, TSR1, TTC28, TTC4, TTC9C, TTF2, TTK, TUBA1B, TUBA1C, TUBA4A, TUBB, TUBB6, TUBB8, TUBGCP2, TUBGCP3, TUFM, TXLNA, TXN, TXNDC9, TXNL1, U2AF1, U2AF2, U2SURP, UBAP1, UBAP2, UBAP2L, UBE2O, UBR4, UBR5, UBTF, UHRF1, UNC45A, UNK, UPF1, UPF2, UPF3B, URI1, USP15, USP34, USP5, USP7, USP9X, UXT, VAC14, VAPA, VARS1, VASP, VCP, VCPIP1, VIM, VPS18, VPS28, VPS37A, WAPL, WASHC3, WASHC4, WASHC5, WDCP, WDHD1, WDR5, WDR77, WDR81, WDR82, WDR83, WDR91, WNK1, WRNIP1, XAB2, XRCC5, XRCC6, XRN1, XRN2, YBX1, YBX3, YEATS2, YTHDF1, YTHDF2, YTHDF3, YWHAB, YWHAE, YWHAG, YWHAH, YWHAQ, YWHAZ, ZC3H14, ZC3H4, ZC3HAV1, ZCCHC3, ZEB2, ZFP36L2, ZFP91, ZFYVE16, ZNF185, ZNF217, ZNF24, ZNF281, ZNF318, ZNF460, ZNF516, ZNF598, ZNF609, ZNF629, ZNF830, ZRANB2, ZW10, ZYX
Column: 41467_2024_49882_MOESM6_ESM.xlsx-DCAF15-TurboID-AP-Gene_names

Paper: PMC11222469 (part 1 of 2)
